Paper: PMC12311959
Gene lists read by software from the paper's tables and supplementary files (Rummagene). Names were converted to human gene symbols, whatever the organism studied; row order is not kept.

Column: mmc1.pdf-9-name; mmc1.pdf-9-shared_name; mmc1.pdf-9-SIGNOR_ENTITY
Genes (13): LCK KLRK1 CD3G CD3D CD74 RPS6KA4 CD274 MIF TRIM13 CXCR4 PDCD1 ULBP2 AMFR

Column: mmc1.pdf-10-ID
Genes (17): JUN KAT2A CHD1 MEF2A HCFC1 MYC SMC3 SIN3A ZMIZ1 JUND CHD2 MAFK MYB ELF1 MXI1 ETS1 NRF1

Column: mmc1.pdf-11-MAZ
Genes (7): MYC UBTF MXI1 JUN JUND USF1 SIN3A

Column: mmc1.pdf-12-Kinase
Genes (7): PRKACA IGF1R CSNK2A1 INSR PRKCB PRKCA FYN

Column: mmc1.pdf-13-Kinase
Genes (8): MAPK14 MAPK3 CSNK2A1 CSNK2A2 PRKDC GSK3B MAPK1 MAPK7

Column: mmc1.pdf-14-MAPK10
Genes (13): CDK1 ATM CDK5 PIM2 CDK4 PAK2 MAPK15 CDK2 GSK3A MTOR IRAK1 PLK3 VRK1

Column: mmc1.pdf-15-Unnamed_0
Genes (11): CDK3 RAF1 IGF1R ABL1 MAPK9 CSNK1E PIM1 CAMK2A CAMK2B MAPK8 PRKD1

Column: mmc30.xlsx-mRNA_Kinase_TF-Kinase
Genes (58): ELF1 CHD2 MXI1 JUN MYB MAPK8 MAPK1 GSK3B INSR PRKACA CAMK2B MAFK CDK3 PIM2 CHD1 GSK3A CSNK2A1 CSNK2A2 ETS1 FYN MAPK3 MEF2A JUND PRKD1 MAPK9 CAMK2A KAT2A MAPK10 MAPK15 NRF1 CDK4 MAPK7 MTOR PRKCA PIM1 MAZ RAF1 SMC3 ABL1 IGF1R IRAK1 PAK2 VRK1 ATM CDK1 MAPK14 PRKDC ZMIZ1 SIN3A CSNK1E HCFC1 MYC USF1 PRKCB CDK5 PLK3 UBTF CDK2

Column: mmc30.xlsx-mRNA_Kinase_TF-Substrates
Genes (17): JUN MAZ USF1 CD3D MEF2A PDCD1 CD74 CD3G UBTF SMC3 JUND CHD1 MYB ETS1 MYC SIN3A ELF1
